Paper: PMC10721915
Source: Rummagene, which extracts columns of genes from supplementary tables. Genes are given as human symbols even where the study used another organism, and not in the table's order.

Column: 41467_2023_44108_MOESM10_ESM.xlsx-Figure2-Unnamed_14; 41467_2023_44108_MOESM6_ESM.xlsx-sheet1-Unnamed_1
Caption: Source Data
Genes (10): ATM ATR AURKB DCK ERBB3 HSP90AA1 HSP90AB1 RRM1 RRM2 RRM2B
